Paper: PMC12663377
Source: Rummagene, which extracts columns of genes from supplementary tables. Genes are given as human symbols even where the study used another organism, and not in the table's order.

Column: 41419_2025_8221_MOESM2_ESM.docx-2-Gene
Genes (7): MET ZEB1 FGFR1 HGF VIM CDH1 SNAI1
